Source: Rummagene, which extracts columns of genes from supplementary tables. Genes are given as human symbols even where the study used another organism, and not in the table's order.

Genes (6): PIK3CA BRAF EGFR KRAS NRAS ERBB2
Column: pone.0357776.s008.xlsx-Fig_4_Table_3-GENE

Paper: PMC13577403
